Paper: PMC13615848
Source: Rummagene, which extracts columns of genes from supplementary tables. Genes are given as human symbols even where the study used another organism, and not in the table's order.

Column: v1.xml-Table_2-Unnamed_0; v1.xml-Table_3-Unnamed_0
Genes (21): ALK BRAF DICER1 EIF1AX EZH1 FAT1 HRAS JAK2 KRAS NRAS NTRK1 NTRK3 OBSCN PAX8 PIK3CA PTEN RET SPOP TERT TP53 TSHR

Column: ERC-26-0115_supplementary_tables.xlsx-TableS4-Table_S4_Most_frequent_XA_genomic_alterations_variants_fusions_across_15yr_vs_15-21_groups_in_ITN_GSC-S; ERC-26-0115_supplementary_tables.xlsx-Table_S5-Table_S5_Most_frequent_XA_genomic_alterations_variants_fusions_across_15yr_vs_15-21_groups_in_BV_VI_TN
Genes (20): ALK BRAF DICER1 EIF1AX EZH1 FAT1 HRAS JAK2 KRAS NRAS NTRK1 NTRK3 OBSCN PAX8 PIK3CA PTEN RET SPOP TP53 TSHR
